Paper: PMC12993059
Gene lists read by software from the paper's tables and supplementary files (Rummagene). Names were converted to human gene symbols, whatever the organism studied; row order is not kept.

Column: 12276_2026_1636_MOESM2_ESM.xlsx-Supplementary_Table_14-Unnamed_7
Genes (1130): A2M AARS1 ABCD3 ABCE1 ABCF1 ABCF3 ABI1 ACAA1 ACAA2 ACAD9 ACADVL ACAT1 ACIN1 ACLY ACO1 ACO2 ACOT1 ACOT7 ACP1 ACSL3 ACTB ACTL6A ACTN1 ACTN4 ACTR1A ACTR2 ACTR3 ADAR ADD1 ADD3 ADH5 AFDN AFG3L2 AHCY AHNAK AIFM1 AIMP1 AIMP2 AK1 AK2 AKR1A1 AKR7A2 ALB ALDH16A1 ALDH18A1 ALDH1B1 ALDH2 ALDH3A2 ALDH9A1 ALDOA ALYREF ANP32A ANP32B ANXA1 ANXA11 ANXA2 ANXA4 ANXA5 ANXA6 ANXA7 AP1B1 AP1G1 AP2A1 AP2A2 AP2B1 AP2M1 AP3B1 AP3D1 AP3M1 APEH APEX1 API5 APMAP APOO APRT ARCN1 ARFGEF2 ARFIP1 ARHGAP1 ARHGDIA ARHGDIB ARPC1B ARPC2 ARPC3 ARPC4 ARPC5 ARPC5L ASL ASPH ASS1 ATIC ATP13A1 ATP1A1 ATP1B1 ATP1B3 ATP2A2 ATP5F1A ATP5F1B ATP5F1C ATP5ME ATP5MG ATP5MK ATP5PB ATP5PD ATP5PO ATP6V1A ATP6V1B2 ATP6V1C1 BACC1 BAG6 BCAP31 BLVRA BLVRB BOP1 BSG BUB3 BZW1 BZW2 C1QBP C3 CAD CALD1 CALR CAMK2D CAND1 CANX CAP1 CAPG CAPN1 CAPNS1 CAPZA1 CAPZA2 CAPZB CAST CAT CBR1 CBX3 CCAR2 CCT2 CCT3 CCT4 CCT5 CCT6A CCT7 CCT8 CD2AP CD44 CD63 CD81 CD9 CDC37 CDC42 CDC5L CDH1 CDK5RAP3 CFL1 CHCHD2 CHCHD3 CHD4 CISD2 CKAP4 CKAP5 CLIC1 CLINT1 CLTA CLTC CLUH CMAS CMPK1 CNDP2 CNN2 CNOT1 CNPY2 COASY COL18A1 COL4A2 COL6A1 COL6A2 COL6A3 COLGALT1 COMT COPA COPB1 COPB2 COPE COPG1 COPS4 COPS8 COPZ1 CORO1A CORO1B CORO1C CORO7 COX4I1 COX5A COX6C COX7A2 CPNE3 CPT2 CS CSDE1 CSE1L CSNK1A1 CSNK2A1 CSTB CTBP1 CTBP2 CTNNA1 CTNNB1 CTNND1 CTSB CTSD CTSZ CTTN CUL3 CYB5B CYB5R3 CYC1 CYCS CYFIP1 DARS1 DAZAP1 DBNL DCTN1 DCTN2 DDAH1 DDB1 DDOST DDRGK1 DDX1 DDX17 DDX18 DDX19A DDX21 DDX39B DDX3X DDX42 DDX46 DDX5 DDX6 DECR1 DEK DHRS7 DHX15 DHX9 DIAPH1 DKC1 DLAT DLD DLST DNAJA1 DNAJB1 DNM1L DNM2 DPP3 DPYSL2 DRG1 DRG2 DSP DSTN DTYMK DUT DYNC1H1 DYNC1LI1 DYNC1LI2 DYNLT3 ECH1 ECHDC1 ECHS1 ECPAS EEF1A1 EEF1B2 EEF1D EEF1G EEF2 EFHD2 EFTUD2 EHD1 EHD4 EIF2AK2 EIF2B2 EIF2S1 EIF2S2 EIF2S3 EIF3A EIF3B EIF3C EIF3D EIF3E EIF3F EIF3I EIF3J EIF3K EIF3L EIF4A1 EIF4A3 EIF4E EIF4G1 EIF4G2 EIF4H EIF5 EIF5A EIF5B EIF6 ELAVL1 EMD EML2 ENO1 EPB41L2 EPCAM EPRS1 EPS8L2 ERAP1 ERGIC1 ERLIN1 ERLIN2 ERO1A ERP29 ERP44 ESD ESRP1 ESYT1 ESYT2 ETF1 ETFA ETFB EZR FABP5 FAF2 FAM120A FARSA FARSB FASN FAU FBL FDPS FEN1 FH FKBP4 FLII FLNB FLOT1 FTSJ3 FUBP1 FUS G3BP1 G3BP2 G6PD GALE GALNT7 GANAB GAPDH GART GCA GCN1 GDI1 GDI2 GFPT1 GFUS GGCT GGH GHITM GLG1 GLOD4 GLRX3 GLRX5 GLS GLUD1 GMPPA GMPS GNA13 GNAI2 GNAI3 GNAS GNB1 GNB2 GNG12 GORASP2 GOT1 GOT2 GPD2 GPI GRHPR GSN GSTK1 GSTO1 GSTP1 GTF2I H1-0 H1-10 H1-5 H2AX H2AZ2 H2BC12 H2BC3 H4C16 H6PD HACD3 HACL2 HADH HADHA HADHB HARS1 HBA1 HBB HBD HCFC1 HDAC1 HDHD5 HDLBP HEATR1 HEXA HEXB HGS HIBADH HK1 HK2 HMGA1 HMGB1 HMGB2 HMGCL HMOX2 HNRNPA0 HNRNPA1 HNRNPA2B1 HNRNPA3 HNRNPAB HNRNPC HNRNPD HNRNPDL HNRNPF HNRNPH1 HNRNPH3 HNRNPK HNRNPL HNRNPM HNRNPR HNRNPU HNRNPUL2 HP1BP3 HSD17B10 HSD17B11 HSD17B12 HSD17B4 HSDL2 HSP90AA1 HSP90AB1 HSP90B1 HSPA14 HSPA1A HSPA4 HSPA5 HSPA8 HSPA9 HSPB1 HSPD1 HSPE1 HSPG2 HSPH1 HUWE1 HYOU1 IARS1 IARS2 IDH1 IDH2 IDH3A IDH3B ILF2 ILF3 IMMT INF2 IPO5 IPO7 IPO9 IQGAP1 IRF2BP2 ISOC1 ITGA6 ITGAV ITGB1 ITIH2 ITPR3 JUP KARS1 KCTD12 KHDRBS1 KHSRP KIF5B KPNA2 KPNB1 KRT18 KRT19 KRT8 KTN1 LAMB1 LAMC1 LAMP1 LARP1 LARS1 LASP1 LCP1 LDHA LDHB LETM1 LGALS3 LGALS3BP LIG1 LIMA1 LMAN1 LMAN2 LMNA LMNB1 LMNB2 LNPEP LONP1 LPP LRPPRC LRRC47 LRRC59 LTA4H LUC7L3 LYPLA1 MACROH2A1 MAGT1 MANF MAPRE1 MAT2B MATR3 MCCC2 MCM3 MCM4 MDH1 MDH2 ME2 MGST2 MICU2 MIF MLEC MOB1A MOGS MPC2 MPST MRPL11 MRPL13 MRPL37 MRPL49 MRPL9 MRPS16 MRPS17 MSI2 MSN MT-ATP6 MT-CO2 MTA2 MTCH2 MTDH MTHFD1 MTPN MTREX MTX1 MVP MYBBP1A MYH14 MYH9 MYL12A MYL6 MYO18A MYO1B MYO1C MYO1D MYOF NACA NAE1 NAMPT NANS NAP1L1 NAP1L4 NAPA NARS1 NASP NAT10 NAXE NCBP2 NCKAP1 NDUFA10 NDUFA2 NDUFA9 NDUFAB1 NDUFS1 NDUFS3 NDUFV1 NELFB NIBAN2 NIPSNAP1 NIT2 NLN NME2 NNT NOLC1 NOMO2 NONO NOP2 NOP56 NOP58 NPEPPS NPM1 NSF NSFL1C NSUN2 NT5DC1 NUBP1 NUCLEOLIN NUDT21 NUMA1 NUP107 NUP133 NUP155 NUP214 NUP35 NUP37 NUP50 NUP93 NUP98 OGDH OLA1 OPA1 OSBP OSTF1 OTUB1 OXSR1 P4HB PA2G4 PABPC1 PAICS PAK2 PARK7 PARP1 PARP4 PARVA PCBP1 PCBP2 PCMT1 PCNA PCYOX1 PDCD11 PDCD4 PDCD5 PDCD6 PDCD6IP PDHA1 PDHB PDIA3 PDIA4 PDIA5 PDIA6 PDLIM1 PDLIM5 PDXDC1 PEBP1 PEDS1 PELP1 PFDN2 PFKL PFKP PFN1 PGAM1 PGD PGK1 PGLS PGRMC1 PGRMC2 PHB1 PHB2 PICALM PKM PLAA PLEC PLIN3 PLPBP PLS3 PML PNP POLR1C POLR2A POLR2B PON2 POR PPA1 PPA2 PPIA PPIB PPIF PPM1G PPP1CA PPP1R12A PPP1R7 PPP2R1A PPP2R2A PPP6R3 PRDX1 PRDX2 PRDX3 PRDX4 PRDX5 PRDX6 PREB PRKAR1A PRKAR2A PRKCSH PRKDC PRMT1 PRMT5 PRPF19 PRPF4 PRPF6 PRPF8 PSMA1 PSMA2 PSMA3 PSMA4 PSMA5 PSMA6 PSMA7 PSMB1 PSMB2 PSMB3 PSMB4 PSMB8 PSMC1 PSMC2 PSMC3 PSMC4 PSMC5 PSMC6 PSMD1 PSMD11 PSMD12 PSMD13 PSMD14 PSMD2 PSMD3 PSMD4 PSMD5 PSMD6 PSMD7 PSMD8 PSME1 PSME2 PSME3 PSPC1 PTBP1 PTBP3 PTGES2 PTGES3 PTPA PTPN1 PUF60 PURA PYCARD PYGB RAB14 RAB18 RAB1A RAB21 RAB2A RAB5C RAB6A RAB7A RABL6 RAC1 RACK1 RAD23B RALY RAN RANBP2 RANGAP1 RARS1 RBM12 RBM14 RBM39 RBMX RCC1 RCC2 RCN1 RECQL REEP5 RFC2 RHOA RIC8A RNF213 RNH1 RNPEP RO60 RPA1 RPL10 RPL10A RPL11 RPL12 RPL13 RPL13A RPL14 RPL15 RPL17 RPL18 RPL18A RPL19 RPL21 RPL22 RPL23 RPL23A RPL24 RPL27 RPL27A RPL29 RPL3 RPL30 RPL31 RPL32 RPL34 RPL35 RPL35A RPL36 RPL37A RPL38 RPL4 RPL5 RPL6 RPL7 RPL7A RPL8 RPL9 RPLP0 RPLP1 RPLP2 RPN1 RPN2 RPS10 RPS11 RPS12 RPS13 RPS14 RPS15A RPS16 RPS17 RPS18 RPS19 RPS2 RPS20 RPS21 RPS23 RPS24 RPS25 RPS26 RPS27A RPS28 RPS3 RPS3A RPS4X RPS5 RPS6 RPS6KA3 RPS7 RPS8 RPS9 RPSA RRBP1 RRM2 RSL1D1 RSU1 RTCA RTCB RTN4 RTRAF RUVBL1 RUVBL2 S100A10 S100A11 S100A4 SAMHD1 SAMM50 SARS2 SART1 SART3 SCAMP3 SCARB2 SCCPDH SCFD1 SCP2 SDHA SDHB SEC13 SEC16A SEC22B SEC23A SEC23B SEC23IP SEC24B SEC24C SEC24D SEC31A SEC61A1 SEH1L SEPHS1 SEPTIN11 SEPTIN7 SEPTIN9 SERBP1 SERPINB1 SERPINB6 SERPINH1 SET SF3A1 SF3A2 SF3A3 SF3B1 SF3B3 SF3B5 SFN SFPQ SFXN1 SFXN3 SGTA SH3GLB1 SHMT2 SKP1 SLC12A2 SLC25A1 SLC25A10 SLC25A11 SLC25A24 SLC25A3 SLC25A5 SLC25A6 SLC3A2 SLC44A1 SMARCA5 SMARCC2 SMC1A SMC3 SMU1 SND1 SNRNP200 SNRNP40 SNRPA1 SNRPD1 SNRPD2 SNRPD3 SNRPE SNU13 SNX1 SNX2 SNX3 SNX5 SON SORD SPCS3 SPR SPTAN1 SPTBN1 SQOR SRI SRP14 SRP19 SRP54 SRP68 SRP72 SRP9 SRPK1 SRPRA SRPRB SRRM1 SRRM2 SRRT SRSF11 SRSF2 SRSF3 SRSF7 SSB SSBP1 SSR1 SSR4 SSRP1 ST13 STAT1 STAT3 STIP1 STOM STOML2 STRAP STT3A STT3B STX7 SUB1 SUCLG1 SUCLG2 SUMO4 SUPT16H SURF4 SYNCRIP TAGLN2 TALDO1 TAP1 TARDBP TARS1 TBC1D10B TBC1D15 TBL2 TCP1 TECR TES TEX264 TF TFG TFRC TGFBI TGM2 THRAP3 TIMM13 TIMM23 TIMM50 TJP2 TKFC TKT TLN1 TM9SF2 TM9SF4 TMED10 TMED5 TMED9 TMEM109 TMEM214 TMEM33 TMOD3 TMPO TMX1 TMX2 TOM1 TOMM40 TOMM70 TOP1 TOR1AIP1 TPD52 TPD52L2 TPP1 TPP2 TPR TPT1 TRAFD1 TRAP1 TRIM25 TRIM28 TRNT1 TSFM TSG101 TST TTLL12 TUBA4A TUBB TUBB4B TUFM TXN TXNDC17 TXNDC5 TXNL1 U2AF1 U2AF2 U2SURP UBA1 UBA6 UBE2D3 UBE2E1 UBE2K UBE2L3 UBE2M UBE2N UBE2O UBR4 UBXN4 UCHL3 UFD1 UFL1 UFM1 UGDH UGGT1 UGP2 UPF1 UQCRC1 UQCRC2 UQCRFS1 USO1 USP14 USP39 USP47 USP5 USP7 USP9X VAMP3 VARS1 VASP VAT1 VCL VCP VDAC1 VDAC2 VDAC3 VIM VPS26A VPS35 WARS1 WASF2 WDR1 WDR5 WTAP XPNPEP1 XPO1 XPO7 XRCC1 XRCC5 XRCC6 YARS1 YBX1 YWHAB YWHAE YWHAG YWHAH YWHAQ YWHAZ ZC3HAV1 ZNF207 ZYX
